Gene lists read by software from the paper's tables and supplementary files (Rummagene). Names were converted to human gene symbols, whatever the organism studied; row order is not kept.

Genes (215): ABCA3, ABCA5, ABCG5, ACKR3, ADIPOQ, AGO4, AIF1L, ANGPT4, ANKRD37, ANO1, ARHGAP4, ARHGEF15, ARL4A, ATP8B2, AVPR1A, BANK1, BBS2, BCAS1, BCL11A, BMPER, C6, CALCB, CCDC13, CCDC81, CCL19, CD19, CD22, CD37, CD55, CD79B, CDKL5, CEBPD, CERS6, CIART, CIDEC, CMTM7, COBL, CPA3, CSRNP1, CXCL2, CXCR5, CYP7B1, DDIT4, DENND6B, DNAAF1, DNAH2, DNAI4, DOK3, DTX1, DYNC1LI2, EBF1, ECHDC2, EDARADD, EGFR, EGR1, ELMO3, ELOVL1, EPHB3, EPOR, ESRP2, F11, FBXL16, FCHO1, FCMR, FCRL1, FCRLA, FGD3, FGFR3, FKBP14, FKBP5, FOSL2, FOXA2, FUT7, G0S2, GALNT6, GEM, GMIP, GPC6, GRB14, GRP, GSTA1, GSTA2, H2AC20, HACD3, HDHD3, HERPUD1, HHATL, HPCA, HSPA1A, HTR7, IFT81, IGFBP5, IL12A, IL1B, IL2RA, IRX5, JAKMIP1, KCNAB2, KIF21B, KLF15, KRT23, LGI3, LIME1, LMO7, LPCAT1, LRP2, LRTM1, LY6D, LYVE1, LYZL4, MAFF, MAK, MAOB, MAP3K6, MAPK6, MBD1, MCC, MFGE8, MGLL, MID1, MMP11, MPP3, MS4A1, MSRB2, MTHFSD, MYH7, MYO5B, NAPSA, NETO1, NEURL2, NFKBIA, NLRC3, NR4A1, NUP155, OSBPL5, OSR1, PABPC1, PAQR8, PATJ, PAX6, PCSK6, PCYT2, PDCD1, PDGFA, PER2, PISD, PKP2, PLAUR, PLEKHG5, PLEKHH2, PLIN1, PLK3, PLXNB1, PPFIBP2, PPP1R2, PRDX6, PRICKLE1, PRKAG3, PRKCB, PROCA1, PTPRZ1, PVR, QKI, RAB11FIP3, RAP2B, RASAL2, RASGEF1A, RASL10A, RAVER2, RIPK4, RIPOR2, RNASE4, ROBO2, RTKN, RTP3, SDC1, SEMA6B, SEMA7A, SERPINE1, SFTPB, SGPL1, SHROOM1, SIRPA, SIX1, SLC10A6, SLC1A4, SLC23A1, SLC26A9, SLC39A14, SLC7A11, SLC7A4, SMAD9, SOX4, SOX7, SPIB, SVOPL, TBC1D10C, TBX1, TCP11L2, TEKT4, THRA, THY1, TLCD1, TLE6, TMEM107, TNFRSF13C, TOM1L1, TREM1, TSC22D1, TSC22D3, TSPAN32, TTPAL, VCAN, ZC3H12A, ZFP82
Column: Data_Sheet_1.xlsx-Table_S3-Table_S3_Genes_correlated_pathogenicity_early_in_infection
Caption: protein data using target enrichment to identify the regulatory targets of protein pathway expression (**Supplementary Tables S1**)  Click here for additional data file

Genes (199): ADM, AGO1, AHR, ALDOC, ANAPC1, ANGPTL2, APLNR, ARHGEF18, ARL4A, ASIC2, ATP13A4, ATP6V0D2, B3GNT3, BACH2, BAIAP3, BANK1, BCL11A, BCL11B, BCL2L1, BTLA, CAMK2A, CBX8, CCDC69, CCR6, CD19, CD22, CD226, CD79A, CD79B, CDK19, CDKN1A, CDKN2C, CEBPB, CES5A, CHST2, CLEC11A, CLEC4G, CLEC9A, CLIC4, COCH, COL14A1, COL27A1, COL4A5, COL6A3, CORO2A, CR2, CRISPLD2, CRYBB1, CSRNP1, CTRL, CX3CR1, CXCR6, CYP1B1, DCHS1, DCP2, DCUN1D3, DDAH2, DDIT4, DOK7, DPP4, DUSP28, EBF1, EDARADD, EGFL6, EGFR, ELL3, ELOVL1, EMID1, EPOR, F2RL1, FAP, FCMR, FCRL1, FCRLA, FGD2, FGF13, FKBP5, FMNL2, FOSL2, FUT7, FZD7, GFPT2, GLRX2, GNA13, GNG8, HERC5, HPCAL4, HSPA1A, HSPB7, HTR2C, IFNA4, IGF2BP2, IGSF10, IL16, IL1RAP, IL27RA, IMPDH1, INHBB, INPP4B, IRF4, ITGAE, ITGB3BP, JADE2, JAKMIP1, KALRN, KIF21B, KMO, LARP1B, LEFTY1, LRP2, LY6D, LYVE1, MBD1, MCOLN3, MDM4, MITD1, MMP11, MMP24, MRAP, MS4A1, MST1R, NAMPT, NCALD, NFIL3, NFKBIA, NRP1, NSG2, ORC1, OSM, PAPPA, PCDH12, PDK4, PDZK1, PITPNC1, PIWIL4, PLAT, PLBD1, PLEKHA6, PLXDC1, PLXNA2, PRAM1, PRICKLE1, RBPJL, RGS3, RHOU, RHOV, RNF185, ROBO2, RPRML, RYR3, S1PR5, SATB1, SCN3A, SCN3B, SERINC5, SFRP2, SFRP4, SGSH, SH2D4A, SLC10A6, SLC14A1, SLC1A3, SLC25A25, SLC38A5, SLC6A12, SLCO4C1, SLITRK6, SMARCA2, SMCR8, SMPD3, SP5, SPHK1, SPIB, SPN, SPP1, SPSB1, SRPK3, ST8SIA4, STEAP1, STEAP2, STT3B, SYN2, TBC1D10C, TBXA2R, TESC, TMEM117, TMEM132C, TMEM163, TMEM67, TMTC2, TNFRSF13C, TRAT1, TRIM59, TRIM7, TSKU, TSPAN32, UPB1, XDH, XIRP1
Column: Data_Sheet_1.xlsx-Table_S4-Table_S4_Genes_correlated_to_pathogenicity_late_in_infection
Caption: protein data using target enrichment to identify the regulatory targets of protein pathway expression (**Supplementary Tables S1**)  Click here for additional data file

Genes (32): ARL4A, BANK1, BCL11A, CD19, CD22, CD79B, CSRNP1, DDIT4, EBF1, EDARADD, EGFR, ELOVL1, EPOR, FCMR, FCRL1, FCRLA, FUT7, HSPA1A, KIF21B, LY6D, LYVE1, MBD1, MMP11, MS4A1, NFKBIA, PRICKLE1, ROBO2, SLC10A6, SPIB, TBC1D10C, TNFRSF13C, TSPAN32
Column: Data_Sheet_1.xlsx-Table_S5-Table_S5_Genes_correlated_to_pathogenicity_early_and_late_in_infection
Caption: protein data using target enrichment to identify the regulatory targets of protein pathway expression (**Supplementary Tables S1**)  Click here for additional data file

Genes (10): CD22, EGFR, ELOVL1, FCRL1, IKZF3, KIF21B, MBD1, SLC10A6, TBC1D10C, TSPAN32
Column: fcell-07-00200.nxml--Gene_symbol
Caption: regulators of pathogenesis (Figures 2G,H; names and descriptions of the genes are found in **Table 1**)  Pathogenicity-related bottleneck genesEGFRTBC1D10CCD22FCRL1ELOVL1IKZF3MBD1TSPAN32KIF21BSLC10A6

Paper: PMC6763731
